Paper: PMC2833418
Source: Rummagene, which extracts columns of genes from supplementary tables. Genes are given as human symbols even where the study used another organism, and not in the table's order.

Column: v1.xml-Table_2-Gene
Genes (17): TLR1 IL6 IRAK4 TLR2 TLR6 TLR9 IRAK1 TLR5 IL1RN TIRAP TLR10 TLR3 TLR4 IL10 TLR7 TLR8 GDF15
